Gene lists read by software from the paper's tables and supplementary files (Rummagene). Names were converted to human gene symbols, whatever the organism studied; row order is not kept.

Genes (8): CCNB1 CDC20 CDCA8 CDK1 CEP55 KIF2C TOP2A TPX2
Column: ol-20-01-0483.nxml--Targets
Caption: intrahepatic cholangiocarcinoma tissues compared with adjacent normal liver tissues and intrahepatic bile duct tissues (**Table I**)  Analysis of the expression of targeted genes in intrahepatic cholangiocarcinoma tissues, adjacent liver tissues and intrahepatic bile duct tissuesCCNB1CDC20CDCA8CDK1CEP55KIF2CTOP2ATPX2

Paper: PMC7286119
